Gene lists read by software from the paper's tables and supplementary files (Rummagene). Names were converted to human gene symbols, whatever the organism studied; row order is not kept.

Genes (10): THRB, NOS2, BCHE, CDK1, NR2E3, PREP, MMP2, GPR55, C5AR1, SHBG
Column: medsci-14-00041.nxml-Table_1-Common_Name

Paper: PMC12821701
